Source: Rummagene, which extracts columns of genes from supplementary tables. Genes are given as human symbols even where the study used another organism, and not in the table's order.

Genes (9): CD19, CD200, CD5, FCER2, IL3RA, ITGAE, MME, MS4A1, PTPRC
Column: pone.0247491.s002.docx-0-Marker
Caption: tubes. All MAbs were purchased from BD Biosciences (Fluorochromes and clones are outlined in **S1 Table**)  Supporting information regarding CD markers used at our study.(DOCX)  Click here for additional data file

Paper: PMC7895405
